Gene lists read by software from the paper's tables and supplementary files (Rummagene). Names were converted to human gene symbols, whatever the organism studied; row order is not kept.

Genes (21): HVCN1, LIMS1, RAB1A, LTBP2, SPTLC1, S100A10, XPO1, ZFAND5, PBX2, TFRC, SPATA20, PDLIM1, PPP6R1, STRAP, CCDC106, UGP2, PPA2, TMEM156, GPR183, FAM174C, LHPP
Column: CMMM2020-4542689.nxml--Gene_name
Caption: 1. The top 10 upregulated and downregulated genes after FA treatment were shown in **Table 1**  The top 10 upregulated and downregulated genes after FA treatmentTFRCZFAND5PPA2LIMS1SPTLC1GPR183STRAPXPO1RAB1AUGP2C19orf24PBX2CCDC106SPATA20PPP6R1S100A10PDLIM1HVCN1LHPPLTBP2TMEM156

Paper: PMC7532406
